Paper: PMC7618310 (part 2 of 7)
Gene lists read by software from the paper's tables and supplementary files (Rummagene). Names were converted to human gene symbols, whatever the organism studied; row order is not kept.

Column: EMS209392-supplement-Table_S2.xlsx-SDG_50mill_Fraction_5-Gene_name
Genes (566): AARS1, ABCD3, ABCF1, ABCF2, ABL2, ACAT1, ACLY, ACSL3, ACTB, ACTBL2, ACTR1B, AFDN, AFG2B, AGPS, AIFM1, AIMP1, ALDOA, AMOT, AP2A2, AP3S1, APLP2, ARF4, ARF5, ARFGAP2, ARHGEF2, ARL8B, ARPC4, ASCC3, ATAD2, ATAD3A, ATP1A3, ATP2A1, ATP5IF1, ATP6V0A1, BAIAP2L1, BCAS3, BCLAF1, BSG, CAD, CALCOCO1, CALR, CALU, CANX, CAPRIN1, CARS1, CASK, CCAR2, CCDC127, CCT2, CCT3, CCT4, CCT5, CCT6A, CCT7, CCT8, CDC42, CDC5L, CDH2, CDK5, CEP170, CEP290, CFL1, CHCHD3, CHD1L, CHMP1A, CHMP4B, CHMP6, CHPF2, CILP2, CKAP4, CKB, CKMT1A, CLNS1A, CLPB, CLTA, CLTC, CNBP, CNOT1, CNP, COLGALT1, COPA, CORO1C, CORO7, COX5B, COXFA4, CSE1L, CSNK2B, CTNNA1, CTNNB1, CTPS1, CTSD, CTTN, CUL4B, CUX1, CYFIP1, DARS1, DBNL, DBT, DDOST, DDX17, DDX21, DDX39A, DDX3X, DDX41, DDX42, DDX54, DECR1, DHX30, DHX9, DLAT, DLG1, DLST, DNAAF5, DNAJA1, DNAJA2, DNAJA3, DNAJB1, DNAJB8, DNM3, DRG1, DSC2, DSG2, DSP, DYNC1H1, DYNLL1, EBNA1BP2, ECH1, EDF1, EEF1A1, EEF1B2, EEF1D, EEF1G, EEF2, EFTUD2, EIF2AK2, EIF2S1, EIF3B, EIF3E, EIF3H, EIF3I, EIF3L, EIF4A1, EIF4G1, EIF4H, EIF5A, ELAVL1, EMC1, EMC10, EMC2, EMD, ENO1, EPB41L2, EPRS1, ERLIN2, ETF1, EWSR1, EXOSC4, EXOSC6, EZR, FAR1, FARSB, FASN, FAU, FBF1, FBL, FKBP15, FKBP3, FKBP4, FLNA, FLNB, FLOT1, FLOT2, FMR1, FUBP1, FUBP3, FXR1, FXR2, G3BP1, GANAB, GAPDH, GART, GCN1, GEMIN2, GFPT1, GIGYF2, GLG1, GLUD1, GNA13, GNAI1, GNAI3, GNAS, GNB1, GNG12, GPI, GPRIN1, GTPBP1, H1-4, H2AC12, H2BC5, H3C1, H4C1, HADHB, HDLBP, HERC2, HMGB2, HMMR, HNRNPA1, HNRNPA2B1, HNRNPA3, HNRNPAB, HNRNPC, HNRNPH1, HNRNPH3, HNRNPK, HNRNPL, HNRNPM, HNRNPU, HOXB9, HSD17B12, HSD17B4, HSDL2, HSP90AA1, HSP90AB1, HSP90B1, HSPA1B, HSPA5, HSPA8, HSPA9, HSPD1, HSPH1, HYOU1, IARS1, IGF2BP1, IGF2BP3, ILF2, ILF3, IMMT, IMPDH2, IRS4, ITIH3, KARS1, KHSRP, KIF4A, KLC1, KPNB1, KRI1, KRT1, KRT10, KRT2, KRT9, KTN1, LAMB2, LAPTM4B, LARP1, LARS1, LBR, LDHA, LDHB, LIN7C, LMAN1, LMNA, LMNB1, LMNB2, LRRC47, LRRC59, LSM8, LSR, LUC7L2, MACF1, MAN1A2, MAP1B, MAPK1, MATR3, MAX, MCM3, MFAP1, MOGS, MOV10, MRE11, MRI1, MRPS26, MT1H, MTDH, MTHFD1, MTHFD1L, MUC4, MYCBP2, MYH10, MYH9, MYL12A, MYL6, MYO1A, MYO1C, MYO1D, NACA2, NAP1L1, NAP1L4, NBR1, NCAPH, NCKAP1, NCKIPSD, NDUFA2, NDUFA5, NDUFB11, NDUFB4, NDUFB7, NDUFS1, NDUFS3, NDUFS6, NEK9, NF2, NIPSNAP1, NIPSNAP2, NKRF, NMT1, NOLC1, NONO, NOP56, NPM1, NSUN2, NUCB1, NUCLEOLIN, NUP93, P4HB, PA2G4, PABPC1, PALS1, PARP1, PARP2, PCBP1, PCBP2, PDCD6IP, PDIA3, PDIA4, PELP1, PFN1, PGAM5, PHB1, PHB2, PHGDH, PI4KA, PKM, PLD3, PLEC, PLOD1, PLOD3, PLS3, PNPT1, POLR2E, PPIA, PPIB, PPP2R1A, PRDX1, PRKACA, PRKCSH, PRKDC, PRPF19, PRPF6, PRPF8, PSAT1, PSMC2, PSMD11, PTBP1, PTBP3, PTGES3, PTPMT1, PYCR1, PYCR2, RAB10, RAB11A, RAB7A, RAB9A, RACK1, RAD23A, RAD50, RADX, RAN, RANBP1, RAP1B, RARS1, RBBP4, RBM39, RBMX, RPA1, RPAP3, RPL10, RPL10A, RPL11, RPL12, RPL13, RPL13A, RPL14, RPL15, RPL17, RPL18, RPL18A, RPL19, RPL21, RPL22, RPL23, RPL23A, RPL24, RPL26, RPL27, RPL27A, RPL28, RPL29, RPL3, RPL30, RPL31, RPL34, RPL35A, RPL36A, RPL37A, RPL38, RPL39, RPL4, RPL5, RPL6, RPL7, RPL7A, RPL8, RPL9, RPLP0, RPN1, RPN2, RPS11, RPS12, RPS13, RPS14, RPS16, RPS17, RPS18, RPS19, RPS2, RPS20, RPS21, RPS23, RPS24, RPS26, RPS27, RPS27L, RPS28, RPS3, RPS3A, RPS4X, RPS5, RPS6, RPS7, RPS8, RPS9, RPSA, RRAS2, RRBP1, RRP8, RTCB, RUVBL1, SAR1A, SDF4, SEPTIN11, SEPTIN2, SEPTIN7, SEPTIN8, SEPTIN9, SERBP1, SF3B1, SF3B2, SF3B3, SFPQ, SLC25A1, SLC25A18, SLC25A3, SLC25A5, SLC25A6, SLC30A9, SLIT2, SLK, SMC1A, SMC2, SMC3, SMC4, SMN1, SMOC1, SND1, SNRNP200, SNRNP70, SNRPD3, SNRPF, SNW1, SP7, SPTAN1, SPTBN1, SPTBN2, SQSTM1, SRP19, SRP68, SRP72, SRP9, SRPRB, SRRM1, SRSF1, SRSF2, SRSF3, SSBP1, SSR1, STAU1, STOM, STUB1, SUMO2, SUPT16H, SYNCRIP, TARDBP, TAX1BP1, TBL3, TCOF1, TCP1, TERF2IP, TFAM, TFRC, TGFBR3, THEM6, TIAL1, TJP1, TMCO1, TMEM59, TMPO, TP53, TPI1, TSPAN3, TUBA1C, TUBB, TUBB4B, TUFM, TXLNA, TXLNG, TXNDC5, UBA1, UBC, UBE2M, UCHL1, UPF1, UQCRQ, USP39, USP5, VAPA, VARS1, VIM, VPS29, WASHC2C, WASHC4, WASHC5, WDR1, WDR18, WDR6, XRCC1, XRCC5, XRCC6, YARS1, YBX1, YTHDF1, YTHDF2, YWHAE, YWHAG, YWHAQ, YWHAZ, ZC3H18

Column: EMS209392-supplement-Table_S2.xlsx-SDG_50mill_Fraction_6-Gene_name
Genes (365): AARS1, ABCD3, ABCF1, ACLY, ACTB, ACTL6B, AGK, AGPS, AMOT, ARF3, ARF4, ARHGDIA, ASPH, ATAD3A, ATIC, BAG2, BAIAP2L1, BMS1, BRI3BP, CALM3, CAMK2D, CAMK2G, CANX, CAPZA1, CCDC124, CCDC8, CCT2, CCT4, CCT6A, CCT7, CCT8, CDC42, CFL1, CHCHD3, CHMP4B, CHTOP, CKAP5, CKB, CKMT1A, CLTC, COPG2, CORO1C, COXFA4, CTTN, CUL4B, DARS1, DBNL, DDX17, DDX24, DDX27, DDX3X, DECR1, DENR, DHX36, DHX9, DKC1, DLAT, DOCK11, DSP, DYNC1I2, ECH1, EDF1, EEF1A1, EEF1B2, EEF1D, EEF1G, EEF2, EIF2S1, EIF3B, EIF3E, EIF4A1, EIF4A3, EIF4G1, EIF4G3, EIF5A, EMC10, EMC4, EMC8, ENAM, ENO1, EPB41L2, EPRS1, FAM120A, FARSB, FASN, FAU, FEN1, FKBP15, FLNA, FLOT2, FOXC1, FTSJ3, FUBP1, FXR2, G3BP1, GAPDH, GAR1, GEMIN5, GFPT1, GLG1, GLUD1, GTF2F1, H1-2, H2AC12, H2AC20, H2AZ1, H2BC12, H2BC26, H3C1, H4C1, HAUS5, HDGF, HDLBP, HMGA1, HMGN1, HMGN2, HNRNPA1, HNRNPA2B1, HNRNPCL2, HNRNPH1, HNRNPH3, HNRNPK, HNRNPL, HNRNPM, HNRNPR, HNRNPU, HNRNPUL2, HSD17B10, HSD17B4, HSP90AA1, HSP90AB1, HSP90B1, HSPA1B, HSPA8, HSPD1, HTATSF1, HYOU1, IGF2BP1, IMMT, IMPDH2, IQGAP3, IRS4, KHDRBS3, KHSRP, KIF5B, KNOP1, KRT1, KRT13, KRT72, KRT9, KRTAP9-9, KTN1, LDHA, LMNB1, LMNB2, LRRC47, LRRC59, LRRFIP2, LSR, MACROH2A1, MAP1B, MARCKS, MATR3, MMGT1, MRE11, MTDH, MTHFD1, MTPN, MYCBP2, MYH10, MYH9, MYL6, MYO18A, MYO1B, NAA15, NAP1L4, NCAPG, NDUFAB1, NPM1, NUCLEOLIN, OGDH, PA2G4, PABPC1, PARP1, PCBP1, PCBP2, PDHX, PDIA3, PDIA4, PFAS, PFN1, PGAM2, PGAM5, PHB1, PHB2, PHGDH, PHPT1, PKM, PLCB3, PLEC, PLS3, PNN, PNPT1, PPIB, PRDX2, PRKDC, PRPF6, PRPF8, PRPSAP2, PSIP1, PTBP1, PTPRS, PURB, PYCR1, PYCR2, RAB35, RAB5C, RACK1, RAD50, RBM8A, RETREG3, RFC3, RPL10, RPL10A, RPL11, RPL12, RPL13, RPL13A, RPL14, RPL15, RPL17, RPL18, RPL18A, RPL21, RPL23, RPL23A, RPL24, RPL26, RPL27, RPL28, RPL29, RPL3, RPL30, RPL31, RPL34, RPL35, RPL38, RPL4, RPL5, RPL6, RPL7, RPL7A, RPL9, RPLP0, RPLP1, RPLP2, RPS11, RPS12, RPS14, RPS15A, RPS16, RPS18, RPS19, RPS2, RPS21, RPS23, RPS25, RPS26, RPS28, RPS3, RPS3A, RPS4X, RPS5, RPS6, RPS7, RPS8, RPS9, RPSA, RRBP1, RRP1, RRS1, RSL1D1, SAFB, SART1, SEPTIN11, SEPTIN2, SEPTIN9, SERBP1, SF3A2, SF3B1, SF3B2, SF3B3, SFPQ, SLC16A1, SLC25A3, SLC25A5, SLC25A6, SMC1A, SMC2, SMC3, SMPDL3B, SMU1, SND1, SNRNP200, SNRPB2, SNRPD2, SNRPF, SPTAN1, SPTBN1, SPTBN2, SRP72, SRP9, SRPRA, SSBP1, STAU1, SUB1, SUGP2, SUMO2, SUPT16H, SYNCRIP, TBC1D2B, TBCB, TBL3, TCOF1, TCP1, TFAM, THOP1, TLN1, TNIP1, TNPO1, TOP1, TOP2B, TP53, TRMT1L, TSLIG3A, TTK, TUBA1B, TUBB, TXLNG, U2AF1, UBA1, UBC, UBE2N, UBQLN2, UBTF, UNC45A, UPF1, USP5, USP7, VARS1, VIM, VPS16, VTA1, WBP11, WDR36, XRCC5, XRCC6, YBX1, YBX3, YWHAE, YWHAG, YWHAH, YWHAQ, YWHAZ, ZNHIT2

Column: EMS209392-supplement-Table_S2.xlsx-SDG_1bill_Fraction_5-Gene_name
Genes (849): AARS1, ABCD3, ABCE1, ABCF1, ABCF2, ABL2, ACADM, ACAT1, ACIN1, ACLY, ACSL3, ACTB, ACTR1B, ACTR3, ADAR, AFDN, AFG2A, AGK, AGPAT3, AGPS, AGTPBP1, AHNAK, AIFM1, ALDOA, AMOT, ANKFY1, AP1B1, AP1M1, AP2A2, APEX1, API5, APLP2, APMAP, AQR, ARCN1, ARF5, ARFGAP2, ARHGAP8, ARL6IP4, ARL8A, ARL8B, ASCC3, ATAD3A, ATAD3B, ATIC, ATP1A3, ATP2A1, ATP5F1B, ATP5F1D, ATP6AP2, ATP6V0D1, ATP6V1A, ATP6V1B2, ATP6V1E1, ATP6V1G1, ATR, ATXN2, ATXN2L, B3GAT3, BAG2, BAIAP2L1, BASP1, BCAS2, BCLAF1, BLOC1S1, BRWD1, BTF3, BUB3, C11orf98, C1orf35, C8orf33, CADM1, CALD1, CALR, CAMSAP3, CANX, CAPRIN1, CAPZA2, CARS1, CCAR1, CCAR2, CCDC124, CCDC22, CCDC47, CCNA2, CCNK, CCT2, CCT3, CCT4, CCT5, CCT6A, CCT7, CCT8, CD2BP2, CDC5L, CDK1, CDK2, CEP131, CEP170, CFL1, CGGBP1, CGN, CHCHD3, CHD4, CHERP, CHLSN, CHMP1A, CHMP4B, CHMP6, CHTOP, CKAP2, CKAP4, CKAP5, CKB, CKMT1A, CLASP2, CLNS1A, CLPB, CLPX, CLTA, CNBP, CNDP2, CNOT1, CNOT11, CNOT12, CNOT3, CNP, COIL, COLGALT1, COPA, COPB2, CORO1C, CORO7, COX5B, COXFA4, CPSF7, CPT1A, CRNKL1, CS, CSDE1, CSE1L, CSK, CSTF2, CTNNA1, CTNNB1, CTNND1, CTPS1, CTR9, CTTN, CUX2, CYFIP1, CYFIP2, DARS1, DAZAP1, DBNL, DBT, DCP2, DCTN1, DDRGK1, DDX1, DDX17, DDX19A, DDX23, DDX39A, DDX3X, DDX41, DDX42, DECR1, DHCR7, DHX15, DHX16, DHX30, DHX9, DLD, DLG1, DLST, DNAJA1, DNAJA2, DNAJA3, DNAJB12, DNAJC10, DNAJC13, DNAJC21, DNAJC7, DNAJC8, DNM3, DOCK7, DPM1, DRG1, DSC2, DSG2, DSP, DTYMK, DYNC1H1, DYNC1I2, EBNA1BP2, ECPAS, EDC3, EDC4, EDF1, EEF1A1, EEF1B2, EEF1D, EEF1G, EEF2, EFTUD2, EHD4, EIF1AY, EIF2B4, EIF2S1, EIF2S2, EIF2S3, EIF3A, EIF3B, EIF3E, EIF3F, EIF3G, EIF3H, EIF3I, EIF3J, EIF3L, EIF4A1, EIF4A3, EIF4B, EIF4G1, EIF4G2, EIF4G3, EIF4H, EIF5, EIF5A, EIF5B, EIF6, ELAVL1, ELOA, ELP1, EMC1, EMC2, EMD, ENAH, ENO1, ENTPD1, EPB41, EPB41L2, EPB41L3, EPRS1, ERC1, ERLIN2, EWSR1, EXD2, EXOC4, EXOSC10, EXOSC2, EXOSC6, EZR, FAM120A, FAM133B, FAM50A, FAM89A, FAR1, FARSA, FARSB, FASN, FEN1, FKBP15, FKBP3, FKBP4, FLII, FLNA, FLNB, FLOT1, FLOT2, FMR1, FNDC3A, FOXK2, FUBP1, FUBP3, FUS, FXR1, FYCO1, FYN, G3BP1, G3BP2, GAPDH, GART, GATA6, GATAD2B, GDAP1, GEMIN2, GEMIN4, GHITM, GLG1, GLIPR2, GLUD1, GNA13, GNAI2, GNAI3, GNAS, GNB3, GNG12, GNL3, GPAT4, GPI, GPRASP2, GRN, GRSF1, GRWD1, GSPT1, GTF2F1, GTF2I, GTPBP1, GTPBP6, H1-2, H2AC12, H2AC20, H2BC12, H4C1, HACD3, HADHB, HAUS5, HDGF, HDLBP, HERC2, HIC2, HIP1R, HK1, HMGN2, HNRNPA0, HNRNPA1, HNRNPA2B1, HNRNPA3, HNRNPAB, HNRNPC, HNRNPH1, HNRNPH3, HNRNPK, HNRNPL, HNRNPM, HNRNPR, HNRNPU, HOXB9, HSD17B12, HSD17B4, HSDL2, HSP90AA1, HSP90AB1, HSP90B1, HSPA14, HSPA1B, HSPA5, HSPA8, HSPA9, HSPD1, HSPE1, HYOU1, HYPK, IFT57, IGF2BP1, IGF2BP2, IGF2BP3, IGF2R, IK, ILF2, ILF3, IMMT, IMPDH2, INA, IQGAP3, IRS4, IST1, JPH1, JUP, KARS1, KHDRBS1, KHSRP, KIAA1671, KIF23, KIF2A, KIF4A, KIF5B, KIF7, KLC1, KPNA2, KPNB1, KRI1, KRT1, KRT10, KRT6B, KRT86, KRT9, KTN1, LAMA5, LAMB2, LAMC1, LARP1, LARP4B, LATS1, LDHA, LDHB, LENG1, LIG3, LIMA1, LIN7C, LMAN2, LMNB1, LONP1, LRCH2, LRRC47, LRRC59, LRRFIP1, LSM14A, LSM8, LSR, LUC7L2, LYN, MAP1B, MAP4, MAPRE1, MAPRE2, MARCKS, MARCKSL1, MATR3, MAX, MCM10, MDH2, MDN1, ME2, METAP2, MFGE8, MGAT1, MOGS, MOV10, MRPS2, MSN, MT-CO2, MTDH, MTHFD1, MTHFD1L, MTOR, MYBBP1A, MYCBP2, MYH10, MYH14, MYH9, MYL6, MYO1B, MYO1C, MYO1D, NAA11, NACA, NACA2, NACC1, NAP1L4, NCAPD2, NCAPG, NCAPH, NCAPH2, NCKAP1, NCLN, NDFIP1, NDFIP2, NDUFB7, NDUFS1, NDUFS3, NELFE, NF2, NKAPL, NLRX1, NNT, NOMO3, NONO, NOP14, NOP56, NOXA1, NPM1, NRAS, NSUN2, NUCLEOLIN, NUFIP2, NUP88, NUP93, OGDH, P3H1, P3H3, P4HA1, P4HB, PA2G4, PABPC1, PABPC4, PAICS, PALS1, PARP1, PAXX, PBXIP1, PCBP1, PCBP2, PCDH10, PCDHB15, PCM1, PCNP, PDAP1, PDCL3, PDHB, PDIA3, PDIA4, PFN2, PGAM5, PHB1, PHB2, PHF5A, PHF6, PHGDH, PKM, PKP2, PKP4, PLD3, PLEC, PLOD1, PLOD2, PLOD3, PLPBP, PLS3, PNN, PNO1, PNPT1, POLE, POLR1E, POLR2E, POLR2H, POLR3A, PPIA, PPIB, PPM1F, PPP1CC, PPP1R12C, PPP2R1A, PRC1, PRDX1, PREB, PRIM1, PRKAR1A, PRKAR2A, PRKCSH, PRKDC, PRMT5, PRP4K, PRPF19, PRPF3, PRPF31, PRPF6, PRPF8, PRPS1, PRRC2A, PRRC2C, PSAT1, PSMC2, PSMC3, PTBP1, PUF60, PUM1, PURA, PURB, PWP2, PYCR1, PYCR2, PYGB, PYGL, PYM1, RAB11A, RAB35, RAB5C, RAB7A, RACK1, RAD50, RAI14, RALA, RAN, RANBP1, RANBP2, RANGAP1, RAVER1, RBM17, RBM3, RBM39, RBM4B, RBM5, RBMXL1, RCC1, RCN1, RDH11, RDX, RIT2, RPA1, RPA2, RPL10, RPL10A, RPL11, RPL12, RPL13, RPL14, RPL15, RPL17, RPL18, RPL18A, RPL19, RPL21, RPL22, RPL23, RPL23A, RPL24, RPL26, RPL28, RPL29, RPL3, RPL30, RPL31, RPL34, RPL35, RPL35A, RPL36, RPL38, RPL4, RPL5, RPL6, RPL7, RPL7A, RPL8, RPLP0, RPLP1, RPN1, RPS10, RPS11, RPS12, RPS14, RPS15, RPS16, RPS17, RPS18, RPS19, RPS2, RPS20, RPS21, RPS25, RPS26, RPS27, RPS28, RPS3, RPS3A, RPS4X, RPS5, RPS6, RPS7, RPS8, RPS9, RPSA, RRAGC, RRAS2, RRBP1, RRP1, RRP9, RTCB, RUFY1, RUVBL1, RUVBL2, SART1, SBDS, SCAMP3, SDAD1, SDF4, SEC16A, SEC61A1, SEC61B, SELENOT, SEPTIN11, SEPTIN7, SEPTIN8, SEPTIN9, SERBP1, SF1, SF3A1, SF3A2, SF3A3, SF3B1, SF3B2, SF3B3, SF3B4, SF3B5, SFPQ, SGTA, SIGMAR1, SIPA1L3, SKIC2, SKIC3, SLC12A2, SLC20A1, SLC25A1, SLC25A13, SLC25A3, SLC25A5, SLC25A6, SLC30A9, SLC35B2, SLC39A14, SLIT2, SMC1A, SMC2, SMC3, SMC4, SMIM20, SMN1, SMOC1, SND1, SNRNP200, SNRNP70, SNRPA, SNRPD2, SNRPF, SNW1, SON, SPART, SPCS3, SPECC1, SPNS1, SPTAN1, SPTBN1, SPTBN2, SRP19, SRP54, SRP68, SRP72, SRP9, SRPK1, SRPRB, SRRM2, SRRT, SRSF1, SRSF2, SRSF3, SRSF4, SRSF9, SSBP1, SSR1, SSRP1, STAU1, STIP1, STK11IP, STK26, STK38, STOML2, STRAP, STRIP1, STT3A, STUB1, SUMO2, SUPT16H, SVIP, TARDBP, TAX1BP1, TBC1D10B, TBCB, TBL2, TCF7L1, TCOF1, TCP1, TDRD3, TERF2IP, TEX10, TFAM, TFIP11, TFRC, THOC2, THRAP3, TIAL1, TJP1, TJP2, TLK1, TLN1, TMCO1, TMED10, TMPO, TOMM22, TP53, TP53BP2, TPI1, TPR, TRA2A, TRMT10C, TRMT1L, TRMT6, TSLIG3B, TSPAN3, TUBA1C, TUBB, TUBB3, TUBB4B, TUBE1, TUBGCP2, TUBGCP6, TUFM, TWNK, TXLNG, TXNDC5, U2SURP, UBA1, UBAP2L, UBC, UBE2N, UBTF, UFL1, UNK, URI1, USP10, USP5, USP7, UTRN, VAMP7, VARS1, VDAC2, VIM, VPS13C, VPS35, VPS50, WASHC2C, WASHC4, WASHC5, WBP11, WDR36, WDR6, WDR77, XRCC5, XRCC6, XRN1, YARS1, YARS2, YBX1, YBX3, YTHDF1, YTHDF2, YWHAE, YWHAG, YWHAQ, YWHAZ, ZBTB10, ZC3H15, ZC3H4, ZC3H7A, ZC3HAV1, ZFYVE26, ZNF598, ZNF618

Column: EMS209392-supplement-Table_S2.xlsx-CAPture_50mill-Gene_name
Genes (1105): AAAS, AATF, ABCA10, ABCC1, ABCF1, ABT1, ACACA, ACACB, ACIN1, ACP1, ACTA2, ACTB, ACTN1, ADNP, AHCTF1, AHI1, AKAP8, AKAP9, AKIP1, AKNA, ALB, ALDH18A1, ALDOA, ALMS1, ALYREF, AMOT, AMY2A, ANKRD26, AQR, ARAF, ARG1, ARL6IP4, ARMC9, ARRB2, ASPM, ATAD2, ATAD2B, ATP5F1A, ATP5F1B, ATP5F1C, ATP5F1D, ATRX, AURKA, AURKB, BAG2, BANF1, BARD1, BAZ1B, BAZ2A, BCAS2, BCLAF1, BICD1, BICD2, BMI1, BMP1, BMS1, BOLA2, BOP1, BRIX1, BTRC, BUD31, BYSL, C18orf54, C19orf44, C1QBP, C1orf174, C1orf35, C2CD3, C5orf24, CAAP1, CACYBP, CALM3, CAMK2D, CAMSAP3, CANX, CAPRIN1, CAPZA1, CASP14, CAT, CATSPER3, CBX1, CBX3, CBX5, CBX8, CBY1, CC2D2A, CCDC102A, CCDC112, CCDC137, CCDC138, CCDC14, CCDC15, CCDC150, CCDC171, CCDC18, CCDC30, CCDC34, CCDC50, CCDC57, CCDC59, CCDC61, CCDC66, CCDC71, CCDC77, CCDC8, CCDC86, CCDC88B, CCHCR1, CCP110, CCSAP, CCSER2, CCT2, CCT3, CCT6A, CCT8, CDC14A, CDC40, CDC5L, CDC6, CDC73, CDCA5, CDCA8, CDK15, CDK4, CDK5RAP2, CDKN2A, CDSN, CDYL, CEBPZ, CENPB, CENPC, CENPE, CENPV, CEP104, CEP112, CEP120, CEP128, CEP131, CEP135, CEP15, CEP152, CEP162, CEP164, CEP170, CEP170B, CEP19, CEP192, CEP20, CEP250, CEP290, CEP295, CEP350, CEP41, CEP43, CEP44, CEP57, CEP57L1, CEP63, CEP68, CEP70, CEP72, CEP76, CEP78, CEP83, CEP85, CEP85L, CEP89, CEP95, CEP97, CETN2, CETN3, CFAP410, CFAP47, CFL1, CHAF1A, CHAF1B, CHAMP1, CHD1, CHD2, CHD4, CHTOP, CIBAR1, CIZ1, CKAP2, CKAP2L, CKAP5, CKB, CKMT1A, CLASP1, CLASP2, CLTC, CNTLN, CNTRL, CNTROB, COIL, COL1A1, COPA, COPB1, COPB2, COPE, COPG1, COPZ1, CP, CPAP, CPLANE1, CPLANE2, CPNE3, CPQ, CPSF1, CPVL, CRBN, CRNKL1, CROCC, CSE1L, CSNK2A1, CSPP1, CTDSPL2, CTPS1, CUL1, CUL4B, CUL7, CWC22, DBN1, DCAF13, DCAF7, DCD, DCP1A, DCTN1, DCTN2, DCTPP1, DDB1, DDX10, DDX17, DDX18, DDX21, DDX24, DDX27, DDX31, DDX39A, DDX3X, DDX41, DDX47, DDX5, DDX51, DDX52, DDX54, DDX56, DDX6, DHFR, DHPS, DHX15, DHX30, DHX40, DHX9, DIMT1, DKC1, DNAH8, DNAJA1, DNAJA3, DNAJB6, DNAJC10, DNAJC8, DNAJC9, DNMT3A, DNTTIP2, DRC4, DSC1, DSG1, DSG2, DSP, DUSP11, DYNC1H1, DYNLL1, DZIP1, DZIP1L, EBNA1BP2, EDC4, EED, EEF1A1, EEF1G, EEF2, EFCAB11, EFTUD2, EHMT1, EHMT2, EIF3L, EIF4A1, EIF4A3, EIF5A, EIF6, ELAVL1, EMD, EMG1, ENO1, EPAS1, EPB41L5, ESF1, ETFA, ETFB, EXOSC10, EXOSC6, EXOSC9, FABP5, FAH, FAM117A, FAM117B, FAM161A, FASN, FAU, FBF1, FBL, FBXW11, FLG2, FLNA, FLOT2, FLYWCH1, FMR1, FOXK1, FSAF1, FTSJ3, FUBP3, FUZ, FXR1, FXR2, FYTTD1, G3BP2, GANAB, GAPDH, GATAD2B, GEMIN4, GFPT1, GLI4, GLYR1, GNAT1, GNL2, GNL3, GOLM2, GPATCH4, GSK3B, GTF2I, GTPBP4, H1-0, H1-10, H1-2, H2AC12, H2AX, H2AZ1, H2BC11, H2BC12, H3-5, H3Y1, H4C1, HADHA, HAT1, HAUS1, HAUS2, HAUS3, HAUS4, HAUS5, HAUS6, HAUS7, HAUS8, HBA1, HDAC2, HDGFL2, HEATR1, HERC2, HMGA1, HMGA2, HMGN1, HNRNPA0, HNRNPA1, HNRNPA2B1, HNRNPA3, HNRNPAB, HNRNPC, HNRNPD, HNRNPDL, HNRNPF, HNRNPH1, HNRNPH2, HNRNPH3, HNRNPK, HNRNPL, HNRNPM, HNRNPR, HNRNPU, HNRNPUL1, HNRNPUL2, HOXA5, HP1BP3, HSBP1, HSD17B10, HSP90AA1, HSP90AB1, HSP90B1, HSPA1B, HSPA5, HSPA8, HSPA9, HSPD1, HSPE1, HYLS1, IFFO1, IFFO2, IGF2BP1, IGF2BP2, IGF2BP3, IK, IKZF5, ILF2, ILF3, IMMT, IMP3, IMP4, IMPDH2, INA, INCENP, INTU, IPO5, IPO7, IQCB1, IQCC, IQGAP3, IQSEC1, IRAK1BP1, IRS4, ISY1, JUP, KAT7, KCNAB2, KDM2A, KIAA0586, KIAA0753, KIAA1328, KIAA1549, KIF20A, KIF22, KIF27, KIF2A, KIF2C, KIF5B, KIF7, KIZ, KLHL12, KMT2A, KNOP1, KPNA1, KPNA2, KPNB1, KRI1, KRR1, KRT1, KRT10, KRT14, KRT16, KRT17, KRT18, KRT2, KRT5, KRT6A, KRT6B, KRT76, KRT78, KRT8, KRT80, KRT9, LAS1L, LCP1, LDHA, LMNA, LMNB1, LMNB2, LONP1, LRIF1, LRPPRC, LRRC45, LRRCC1, LSM14B, LUC7L2, LUC7L3, LUZP1, LYAR, MACROH2A1, MACROH2A2, MAD2L1, MAGED1, MAGOH, MAK16, MAP7D1, MAP7D2, MAP7D3, MAP9, MARK2, MARK3, MATR3, MCCC1, MCM10, MCM2, MCM3, MCM4, MCM5, MCM6, MCM7, MDC1, MECP2, MFAP1, MGAM, MIIP, MKI67, MLF1, MLF2, MNS1, MPHOSPH10, MPHOSPH8, MPHOSPH9, MRE11, MRPL41, MRPL47, MRPS17, MRPS22, MRPS25, MRPS26, MRPS27, MRPS34, MRPS6, MRTO4, MSI1, MSI2, MTA1, MTA2, MTF2, MTFR1, MTHFD1, MTREX, MYBBP1A, MYH10, MYL12A, MYL6, MYO1C, MYO5A, MYO5C, MYO6, MYPOP, MZT1, MZT2A, MZT2B, NAP1L1, NAT10, NBN, NBR1, NCBP2, NCBP3, NCOA5, NCS1, NDE1, NDEL1, NDUFA9, NDUFB10, NDUFB11, NEDD1, NEFM, NEK1, NEK2, NEURL4, NGDN, NHP2, NIFK, NIN, NIP7, NKAP, NKRF, NKTR, NLE1, NME1, NME7, NOC2L, NOC3L, NOC4L, NOL10, NOL11, NOL12, NOL6, NOL7, NOL8, NOL9, NOLC1, NONO, NOP14, NOP16, NOP2, NOP53, NOP56, NOP58, NOP9, NPHP1, NPHP4, NPM1, NRXN2, NSA2, NSD2, NUCKS1, NUCLEOLIN, NUMA1, NUP107, NUP133, NUP153, NUP155, NUP160, NUP205, NUP210, NUP214, NUP35, NUP50, NUP54, NUP88, NUP93, NUP98, NUSAP1, NVL, NXF1, ODF2, ODF2L, OFD1, OIP5, P4HB, PA2G4, PABPC3, PABPN1, PAFAH1B1, PAK1IP1, PALS1, PARP1, PATJ, PC, PCBP1, PCBP2, PCCA, PCM1, PCMT1, PCNA, PCNT, PDCD11, PDCD6IP, PDHB, PDIA2, PDIA3, PDIA4, PDS5B, PELO, PELP1, PES1, PFN1, PFN2, PGAM2, PGK1, PGRMC1, PHB1, PHB2, PHC1, PHC2, PHF14, PHGDH, PHIP, PIBF1, PINX1, PKM, PKP1, PKP2, PLEKHM1, PLK1, PLK4, PLRG1, PNN, PNO1, POC1A, POC1B, POC5, POGZ, POLDIP3, POLG, POLR1C, POLR2A, POLR2B, POLR2C, POLR2D, POLR2G, POLR2H, POLR2L, POLR3H, POLRMT, POM121C, POTEI, PPAN, PPHLN1, PPIA, PPIB, PPIG, PPIL1, PPP1CC, PPP1R35, PPP2CB, PPP2R1A, PPP2R1B, PPP2R3B, PPP2R3C, PRDX1, PRDX2, PRDX4, PRDX5, PRDX6, PRICKLE3, PRKAR2A, PRKDC, PRMT1, PROSER3, PRP4K, PRPF19, PRPF3, PRPF38A, PRPF8, PRRC2B, PRSS1, PSIP1, PSMA7, PSMB3, PSMC2, PTBP1, PTPN1, PTPN13, PUM3, PWP1, PWP2, PXDN, PYCR1, RACK1, RAD21, RAD50, RAE1, RAI1, RALY, RAN, RANBP1, RBBP4, RBM12B, RBM14, RBM15, RBM15B, RBM19, RBM22, RBM28, RBM34, RBM4, RBM8A, RBMX, RCC1, RCL1, REXO4, RFC5, RGPD1, RGPD5, RING1, RITA1, RLF, RNF138, RNF2, RNPS1, RP9, RPA1, RPA3, RPF1, RPF2, RPGRIP1L, RPL10, RPL10A, RPL11, RPL12, RPL13, RPL14, RPL15, RPL17, RPL18, RPL18A, RPL19, RPL21, RPL22, RPL23, RPL23A, RPL24, RPL26, RPL27, RPL27A, RPL29, RPL3, RPL31, RPL34, RPL35, RPL36, RPL38, RPL4, RPL5, RPL6, RPL7, RPL7A, RPL7L1, RPL8, RPL9, RPLP0, RPLP2, RPRD1A, RPRD1B, RPS10, RPS11, RPS12, RPS13, RPS14, RPS15, RPS15A, RPS16, RPS17, RPS18, RPS19, RPS19BP1, RPS2, RPS20, RPS23, RPS24, RPS25, RPS26, RPS27, RPS27L, RPS28, RPS3, RPS3A, RPS4X, RPS5, RPS6, RPS8, RPS9, RPSA, RRAS2, RRP1, RRP12, RRP1B, RRP36, RRP7A, RRP8, RRP9, RRS1, RSF1, RSL1D1, RSL24D1, RTCB, RTRAF, RTTN, RUVBL1, RUVBL2, SACK1C, SACK1H, SAFB, SAFB2, SAPCD2, SARNP, SASS6, SAXO6, SCAF11, SCLT1, SDCCAG8, SDE2, SEH1L, SENP3, SEPTIN11, SERPINB12, SF3A1, SF3A3, SF3B1, SF3B2, SF3B3, SF3B4, SFI1, SFPQ, SKP1, SLAIN1, SLAIN2, SLC25A5, SLC25A6, SLC3A2, SLTM, SLX9, SMAP2, SMARCA1, SMARCA5, SMC1A, SMC3, SMC5, SMC6, SMPD4, SMU1, SNAP29, SNRNP200, SNRNP40, SNRNP70, SNRPA1, SNRPB, SNRPD2, SNRPD3, SNRPE, SNRPF, SNU13, SNW1, SON, SPATA18, SPATA24, SPATA6, SPG11, SPICE1, SPOUT1, SPR, SQSTM1, SRP14, SRPRB, SRRM1, SRRM2, SRRT, SRSF1, SRSF10, SRSF3, SRSF5, SRSF7, SRSF9, SSNA1, SSRP1, SSX2IP, STAG2, STAU1, STIL, STOML2, STX5, SUGP1, SUGP2, SUMO2, SUN1, SUPT16H, SUPT6H, SURF6, SUV39H1, SUV39H2, SUZ12, SYNCRIP, SYNE2, TAGLN2, TARBP1, TARDBP, TASOR, TBC1D31, TBCCD1, TBL3, TCEAL4, TCHP, TCOF1, TCP1, TEDC1, TEDC2, TENT4B, TEX10, TEX9, TGM3, THAP12, THRAP3, TIMM13, TIPRL, TMEM201, TMPO, TNKS, TONSL, TOP2A, TOP2B, TP53, TP53BP1, TPI1, TPM3, TPR, TPX2, TRA2A, TRA2B, TRAF5, TRIM24, TRIM26, TRIM27, TRIM28, TRIM37, TRPV3, TTBK2, TTF1, TTLL4, TUBA1B, TUBAL3, TUBB, TUBB2A, TUBB4A, TUBB4B, TUBB6, TUBG1, TUBGCP2, TUBGCP3, TUBGCP4, TUBGCP5, TUBGCP6, TUFM, TUSC1, TWNK, TXLNA, TXN, U2AF2, U2SURP, UBA1, UBC, UBR1, UFM1, UHRF1, URB1, URB2, USP36, USP7, USP9X, UTP11, UTP14A, UTP15, UTP18, UTP20, UTP23, UTP3, UTP4, UTP6, VAPB, VCP, VDAC2, VDAC3, VIM, VNN2, VPS35, WDPCP, WDR12, WDR18, WDR3, WDR36, WDR43, WDR46, WDR47, WDR6, WDR62, WDR74, WDR75, WDR90, WRAP73, XAB2, XPO1, XRCC5, XRCC6, XRN2, YBX1, YBX3, YLPM1, YTHDC1, YTHDF2, YTHDF3, YWHAB, YWHAE, YWHAQ, YWHAZ, ZC3H11A, ZC3H12B, ZC3H14, ZC3HAV1L, ZCCHC17, ZCCHC9, ZFR, ZKSCAN2, ZNF107, ZNF189, ZNF280C, ZNF326, ZNF398, ZNF428, ZNF444, ZNF449, ZNF48, ZNF512, ZNF555, ZNF564, ZNF574, ZNF592, ZNF624, ZNF638, ZNF672, ZNF687, ZNF696, ZNF714, ZNF768, ZNF770, ZNF775, ZNF791, ZNF804A, ZNF865, ZSCAN25

Column: EMS209392-supplement-Table_S3.xlsx-WT_CAP_combined-Unnamed_0
Genes (703): A2M, AAAS, AATF, ABT1, ACIN1, ACP1, ACTC1, ACTN1, ACTR1A, ADAR, ADRM1, AHCY, AKAP9, AKIP1, AKNA, ALMS1, AMOT, ANKRD26, ARCN1, ARGLU1, ARRB1, ARRB2, ATAD2B, ATAD3C, ATG2A, ATP5F1D, ATP5MK, ATRX, AURKA, BASP1, BAZ2A, BBS4, BICD1, BICD2, BIRC5, BIRC6, BMP1, BRD1, BRIX1, BRWD3, BSN, BTRC, BYSL, C1orf35, C2CD3, CAMK2D, CAMSAP3, CANX, CBX2, CBY1, CCDC102A, CCDC112, CCDC138, CCDC14, CCDC15, CCDC171, CCDC18, CCDC34, CCDC59, CCDC61, CCDC77, CCDC9, CCHCR1, CCNB1, CCP110, CCSAP, CCSER2, CDC14A, CDCA7, CDK1, CDK5, CDK5RAP2, CDSN, CEBPZ, CENPB, CENPE, CEP104, CEP112, CEP120, CEP128, CEP131, CEP135, CEP152, CEP162, CEP164, CEP170, CEP170B, CEP19, CEP192, CEP20, CEP250, CEP290, CEP295, CEP350, CEP41, CEP43, CEP44, CEP55, CEP57, CEP57L1, CEP63, CEP68, CEP70, CEP72, CEP76, CEP78, CEP83, CEP85, CEP85L, CEP89, CEP95, CEP97, CETN2, CETN3, CFAP20DC, CFAP410, CFAP97, CGAS, CHAF1A, CHD1, CHD4, CHMP2A, CIBAR1, CILK1, CIZ1, CKAP2, CKAP5, CLASP1, CLASP2, CLTC, CNTLN, CNTRL, CNTROB, COG3, COPA, COPB1, COPB2, COPE, CPAP, CPSF1, CPVL, CRBN, CROCC, CSNK1A1, CSNK1E, CSPP1, CTBP2, CTPS1, CUL1, CUL4A, CWC15, DBN1, DCAF13, DCP1A, DCP1B, DCP2, DCTN1, DCTN2, DCTN5, DDX10, DDX18, DDX24, DDX39B, DDX51, DDX52, DDX56, DDX6, DEPDC1B, DHFR, DHPS, DNAH1, DNAJB2, DNAJB6, DNTT, DNTTIP2, DPP7, DPPA4, DZIP1, DZIP1L, EBNA1BP2, EDC3, EDC4, EFCAB11, EHMT2, EIF5A, EIF5A2, EIF6, EPB41L5, EXPH5, FAM117B, FAM161A, FBF1, FBXW11, FCF1, FLNB, FLNC, FLOT1, FLOT2, FMR1, FN3K, FOXK2, FSCN1, FTSJ3, FXR2, GATAD2A, GIPR, GLCCI1, GLYR1, GNAI2, GNAT1, GNB3, GNL2, GOLGA3, GPC4, GSK3B, GSTP1, GTF2A2, H1-10, H2BC17, H2BC5, HASPIN, HAUS1, HAUS2, HAUS3, HAUS4, HAUS5, HAUS6, HAUS7, HAUS8, HBB, HBD, HDAC1, HDAC2, HEATR1, HERC2, HMGA1, HMGA2, HMGN2, HMGN3, HMGN5, HMMR, HNRNPA0, HNRNPH2, HNRNPR, HOXA13, HOXB4, HSBP1, HSPA2, HYLS1, IFFO1, IFFO2, IGF2BP1, IGF2BP3, IK, IKZF5, IMP3, IMP4, IQCB1, IQCC, IRAK1BP1, JADE1, KAT7, KATNIP, KDM2A, KIAA0586, KIAA0753, KIAA1328, KIF18A, KIF20A, KIF22, KIF23, KIF24, KIF27, KIF2A, KIF2C, KIF4A, KIF5B, KIF7, KIFC3, KIZ, KLHL7, KLHL9, KMT2A, KNOP1, KPNB1, KRI1, KRR1, KRT13, KRT3, KRT4, KRT6C, KRT71, KRT80, LARP7, LASP1, LRP1, LRPPRC, LRRC1, LRRC40, LRRC45, LRRCC1, LSR, LUC7L2, LUZP1, MACROH2A2, MAGED1, MAGED2, MAGOH, MAP6, MAP7D1, MAP7D3, MAP9, MAPRE1, MARCHF7, MCM4, MCM5, MCM6, MCM7, MCRS1, MECP2, MEIOC, MFAP1, MIB1, MIIP, MINK1, MIS18BP1, MLF2, MNS1, MPHOSPH10, MPHOSPH8, MPHOSPH9, MRGBP, MRPL11, MRPL23, MRPL24, MRPL47, MRPS15, MRPS18B, MRPS22, MRPS25, MRPS26, MRPS27, MRPS34, MRPS6, MRTO4, MST1R, MTA1, MTA2, MTHFD2, MYBBP1A, MYH1, MYL6, MYO10, MYPOP, MZT1, MZT2A, MZT2B, NAP1L1, NAT10, NCKAP1, NCS1, NDC1, NDE1, NDEL1, NEDD1, NEK1, NEK2, NEURL4, NGDN, NIN, NKTR, NME1, NME7, NOC2L, NOC4L, NOL10, NOL11, NOL6, NOL8, NOP14, NOP53, NPHP4, NSA2, NSD2, NUP107, NUP133, NUP155, NUP160, NUP188, NUP205, NUP210L, NUP58, NUP62, NUP93, NUSAP1, ODF2, ODF2L, OFD1, OIP5, OPA1, PABPC3, PAICS, PAK1IP1, PCM1, PCNT, PDCD11, PDE2A, PDIA6, PELO, PES1, PEX14, PFKP, PFN1, PGAM2, PGAM4, PGAM5, PGK1, PHB2, PHF14, PIBF1, PIDD1, PLCG1, PLK1, PLK4, PNMA2, PNO1, POC1A, POC1B, POC5, POGZ, POLDIP3, POLG, POLR2L, POLR3A, POLR3H, POP1, POU5F1, PPAN, PPHLN1, PPIA, PPP1CA, PPP1CB, PPP1R35, PPP2CB, PPP2R1A, PPP2R1B, PPP2R2A, PPP2R3B, PPP2R3C, PRDM15, PRDX6, PRKACA, PRKACB, PRKAR2A, PRKAR2B, PRKDC, PROSER3, PRPF19, PRPS1L1, PRPS2, PSMA4, PSMB2, PSMB3, PSMD2, PUM2, PUM3, PWP2, PXDN, RAB10, RACGAP1, RACK1, RAD23B, RBBP5, RBM12B, RBM15, RBM19, RBM22, RBM28, RBM34, RBM8A, RBMXL1, RCBTB1, RCC1, RCL1, REPIN1, REXO4, RFC3, RIPOR3, RITA1, RMND5A, RNF168, RNPS1, RPA1, RPA3, RPF1, RPF2, RPGRIP1L, RPL12, RPL13A, RPL18A, RPL21, RPL22L1, RPL26, RPL31, RPL32, RPL36, RPL39, RPL5, RPLP1, RPLP2, RPS19BP1, RPS27L, RPS7, RRP1, RRP12, RRP15, RRP1B, RRP36, RRP7A, RRP8, RRP9, RRS1, RSF1, RSL1D1, RSL24D1, RTRAF, RTTN, SACK1D, SACK1H, SAFB, SAMD1, SAP18, SARNP, SASS6, SAXO6, SBSN, SCLT1, SDAD1, SDC1, SDCCAG8, SEH1L, SERBP1, SERPINB12, SF3B1, SF3B3, SF3B6, SFI1, SHCBP1L, SI, SLAIN1, SLAIN2, SLMAP, SLTM, SMC1A, SMC2, SMC3, SMC4, SMU1, SNRNP40, SNRPA1, SNRPB2, SNRPD2, SNRPD3, SNRPF, SPATA24, SPATA6, SPICE1, SQOR, SQSTM1, SREK1IP1, SRP14, SRSF1, SRSF12, SRSF6, SRSF9, SSNA1, SSRP1, SSX2IP, STAU1, STIL, STIM2, STOML2, STOX1, SURF6, SUZ12, SYNCRIP, TAGLN2, TASOR2, TBC1D31, TBCCD1, TBL3, TCHP, TCOF1, TEDC1, TEX10, TEX9, TFAM, TGM3, THAP12, TKT, TPI1, TPM4, TPX2, TRA2A, TRAF5, TRAK2, TRIM24, TRIM26, TRIM27, TRIM37, TRIM5, TRIM58, TRIM7, TSPYL2, TTBK2, TTK, TTLL1, TUBA1A, TUBA4A, TUBAL3, TUBB3, TUBB4A, TUBB6, TUBG1, TUBGCP2, TUBGCP3, TUBGCP4, TUBGCP5, TUBGCP6, TUSC1, TXN, UBAP2L, UBE2R2, UHRF1, UNC80, USP9X, UTF1, UTP11, UTP14A, UTP15, UTP20, UTP3, UTP4, UTP6, VAPA, VAPB, WDR12, WDR3, WDR36, WDR46, WDR47, WDR62, WDR75, WDR76, WDR90, WIZ, WRAP73, XPC, XPO1, XRCC5, XRCC6, YTHDC1, YTHDC2, YWHAB, YWHAG, YWHAH, ZBTB11, ZBTB24, ZC2HC1A, ZC3H18, ZC3H3, ZC3H4, ZC3HAV1, ZCCHC10, ZCCHC17, ZFHX3, ZFP62, ZKSCAN8, ZMYM3, ZNF107, ZNF22, ZNF273, ZNF317, ZNF320, ZNF326, ZNF420, ZNF468, ZNF564, ZNF57, ZNF574, ZNF594, ZNF638, ZNF696, ZNF7, ZNF770, ZNF775, ZNF777, ZNF791, ZNF81, ZNF813, ZNF865, ZSCAN25, ZSCAN32

Column: EMS209392-supplement-Table_S3.xlsx-NIN_KO_CAP_combined-Unnamed_0
Genes (54): ALDOA, AURKB, BRD1, BYSL, C11orf98, CASP14, CENPC, COPA, COPB1, COPB2, COPE, CRBN, DDX10, DDX3Y, DPP4, DSG1, FABP5, FAH, GGCT, GNAT1, GSTP1, H2AC20, HBB, MAK16, MGAM, NPM1, NUP155, PFN1, POLR3H, PPIA, PPP1CB, PPP2R2A, PRDX6, RBMXL1, RPS19, RPS19BP1, RPS7, RPSA, RRP12, SBSN, SEC24C, SERPINB12, SMU1, SNRPA, SPOUT1, SSRP1, TARDBP, TGM3, TRIM5, TRIM7, TUBA4A, TUBB4A, YTHDC1, ZC3H18
